Paper: PMC4033318
Source: Rummagene, which extracts columns of genes from supplementary tables. Genes are given as human symbols even where the study used another organism, and not in the table's order.

Column: fgene-05-00143.nxml--Name_of_subunit
Caption: Table **1**  Subunits of the CCR4–NOT complex in Drosophila and their orthologs in yeast and manCCR4a = CNOT6C; CCR4b = CNOT6LCaf1a = CNOT7 = CAF1; Caf1b = CNOT8 = CALIF = POP2CNOT1CNOT2CNOT3CAF40 = CNOT9 = Rcd1 = RQCD1CNOT10CNOT11
Genes (5): CCR4, CNOT1, CNOT2, CNOT3, CNOT9

Column: fgene-05-00143.nxml--Human_ortholog_s
Genes (5): CNOT1, CNOT10, CNOT11, CNOT2, CNOT3
